Source: Rummagene, which extracts columns of genes from supplementary tables. Genes are given as human symbols even where the study used another organism, and not in the table's order.

Genes (26): POLR2E, SNRPF, PRPF6, SF3A1, PUF60, DHX9, CPSF1, EIF4A3, SF1, NCBP2, NUDT21, POLR2B, POLR2I, SRRM2, SRSF2, TXNL4A, SNRPD3, POLR2C, PRPF31, SF3B3, CLP1, EFTUD2, PRPF19, SRRT, HNRNPA2B1, SNRNP200
Column: mmc10.xlsx-Table_S6-Supplementary_Table_6_CRISPR_screening_of_essential_splicing_factor_genes_in_12_AML_cell_lines
Caption: Supplementary data 10

Genes (26): CDC5L, PTBP1, SNRNP25, PRPF8, DHX15, USP39, SF3B5, PCBP1, RBM17, U2AF2, POLR2G, RBM8A, SF3B2, HNRNPH1, RBMX, CPSF2, PRCC, POLR2L, SART1, U2SURP, CHERP, HNRNPC, POLR2D, CSTF1, AQR, SNRPE
Column: mmc10.xlsx-Table_S6-Unnamed_2
Caption: Supplementary data 10

Genes (26): SNRNP35, SRSF3, SNRPD1, SRSF10, SNRNP70, HNRNPK, LSM3, BUD31, SNU13, WDR33, NCBP1, CWC15, CWC25, MTREX, PPIL1, FIP1L1, SRSF1, DDX23, LSM8, SUGP1, HNRNPU, ZMAT5, PHF5A, XAB2, HNRNPL, PRPF4
Column: mmc10.xlsx-Table_S6-Unnamed_4
Caption: Supplementary data 10

Genes (25): SNRPD2, PRPF3, LSM2, DDX46, PPWD1, ZCRB1, PABPN1, CASC3, HNRNPA1, SLU7, CSTF3, GTF2F2, GTF2F1, TRA2B, PCF11, RBM22, RBM5, DHX38, SMNDC1, RBM39, LSM7, RNPC3, TFIP11, SF3A2, PRPF38A
Column: mmc10.xlsx-Table_S6-Unnamed_6
Caption: Supplementary data 10

Genes (13): FOXJ2, HPS1, OTUD4, FBRSL1, NIPSNAP2, NFIC, CLEC7A, ATG7, SMTN, SETD5, ANKRD13A, ZC3HAV1, JTB
Column: mmc7.xlsx-Sheet1-Supplementary_Table_1_Prediction_on_the_protein_function_affected_by_alternative_splicing; mmc7.xlsx-Sheet1-Unnamed_1
Caption: Supplementary data 7

Genes (585): HNRNPA1, SF3B5, DDX39A, PRPF3, ESRP1, LARP7, PABPC4, DDX60L, ZCCHC7, PIWIL3, CELF2, KHDRBS3, TRMT1, PPIL4, RBM41, ZC3H14, ZC3H7B, SAFB2, SNRPE, SCAF8, ZC3H6, UHMK1, RBMXL1, PUF60, ELAVL1, IGF2BP2, YBX3, HSPA8, ZC3H15, RBM33, MYEF2, TUT7, RBM14, PQBP1, SNRNP70, EIF2AK2, ZNF638, PPIL3, NANOS1, RBM5, DHX34, ZC3H10, PIWIL1, ZFC3H1, HNRNPH2, SYNJ2, LIN28B, SETD1B, ZFR, SLC4A1AP, RBM17, ZMAT5, SNRNP35, GTF2F2, CPEB4, CPSF1, ERAL1, MEX3A, POLR2D, SMNDC1, EIF1AY, ZNF385A, ISY1, PIWIL2, DHX58, EIF1AX, ZCCHC24, ABT1, EIF4A3, ENOX2, DDX5, ZNF768, SNRPN, CPEB2, CSDE1, TRNAU1AP, IGF2BP3, TUT4, TNRC6A, DDX39B, R3HCC1L, PCBP2, ILF3, DHX40, PARN, HNRNPA3, GRSF1, ZNF239, SNRPF, TDRD1, SNRPG, CCAR1, EIF3B, DDX3X, SYMPK, LSM6, U2AF2, DDX41, MSI1, R3HCC1, RBM8A, DQX1, ZFP36, HELZ, L3MBTL3, TDRKH, SNRPD2, SRRT, HNRNPR, AKAP1, HNRNPF, RBMX, RBMXL3, ZC3H11A, GCFC2, LSM4, NANOS2, RAVER2, CPSF4L, STAU2, PHF5A, CWC25, DDX42, AGO4, CPSF7, RBM4B, A1CF, CPSF6, NIFK, KRR1, USP39, SNRNP200, RNF113B, SNRNP48, HNRNPUL1, SF3B6, DGCR8, PHRF1, BCAS2, CNOT4, DHX30, CARHSP1, XAB2, SRSF4, TEX13A, EIF4A2, PRR3, SRSF9, DHX32, MAZ, HNRNPU, POLR2B, PARP12, SF3A1, DDX28, PSPC1, PPRC1, POLR2J, RBM25, RBMS1, ZC3HC1, CTNNBL1, PRKRA, PABPC3, ZC3H4, TUT1, PRPF4, DHX16, EFTUD2, CSTF2, CELF1, FUS, GTF3A, ID1, MKRN1, HNRNPA1L2, AGO1, SNW1, ZNF473, SRRM3, DDX21, LARP4, FXR2, RBM43, RPS3, SRSF5, TRMT2A, TDRD9, PTBP2, HTATSF1, PPWD1, DROSHA, ANKHD1, GTF2F1, PDCD7, RBM44, CPEB3, EIF4B, RBPMS2, UNKL, TNRC6B, NUFIP1, NIP7, ZCCHC13, DHX35, IGHMBP2, U2AF1L4, POLR2A, MOV10L1, CPEB1, PNO1, DDX3Y, SLU7, SNRPC, HNRNPL, CPSF2, HNRNPH1, RNF113A, RBM22, SPEN, MSI2, EIF3G, DHX33, QKI, RC3H1, ZFP36L1, RBM26, SNRPA, DDX55, LARP4B, RPS28, STAU1, PTBP1, U2AF1, TIAL1, ZNF579, BICC1, POLR2F, MBNL1, SRSF10, DDX23, ZC3H8, DDX18, PABPC1L2A, ZNHIT2, ZNFX1, ELAVL2, DZIP3, SLIRP, LARP6, RBM39, MCTS1, DDX60, MCM3AP, POLR2C, DDX50, FMR1, POLR2I, ALKBH8, PABPC1, DDX25, RBM19, SNRNP27, MBNL3, TFIP11, ADAR, POLR2G, FIP1L1, TRIT1, SRRM2, PRPF38A, CWC27, MRPL44, NCBP1, PRPF8, RBM20, ZNF622, PPIH, ZFP36L2, CPSF4, SNRPD1, SYNCRIP, SUPV3L1, RBM15, STRBP, RANBP2, FXR1, TAF15, RBM12, LARP1, PRPF19, FUBP1, TDRD10, ZNHIT6, TOE1, PLRG1, ZRSR2, POLR2K, DDX19A, DNAJC17, MAGOHB, NANOS3, AGO3, SRSF3, PRPF40A, SAFB, SF3B2, SNU13, SRSF8, DDX27, EIF4A1, ZCCHC14, DDX24, DDX47, NOVA2, KHSRP, NSUN6, RBM7, RBM38, PPIE, SRSF7, SART3, CNBP, RAVER1, SRRM4, ANKRD17, PABPC1L2B, ZNF346, RBM24, SF3A3, PUM2, SF1, G3BP2, DDX43, TIA1, ACIN1, HDLBP, NONO, CSTF3, TNRC6C, SRSF6, ELAVL3, CDC40, RBPMS, SRRM1, RBM11, DDX31, ZC3H7A, PNPT1, SRSF12, MKRN2, RALY, NCBP2, RNF17, RBFOX3, DDX4, SNRNP40, RNPC3, SART1, RCAN2, CLP1, DAZL, SF3A2, ZC3H18, MKRN3, AGO2, CELF5, SSB, PARP10, RBM12B, SON, LSM2, HNRNPLL, SF3B4, HNRNPCL1, PPP1R10, EWSR1, RBMS3, DHX9, DDX59, RBMX2, HNRNPC, ZC3H13, DAZAP1, SUPT6H, SNRPA1, DDX56, SLTM, LARP1B, DDX49, SNRNP25, POLR2L, PAPOLA, NOL8, RBFOX2, LSM3, ENOX1, DDX46, G3BP1, DDX51, ZCRB1, PRPF6, POLDIP3, ERI2, BOLL, CELF3, NOVA1, DHX8, CSDC2, PABPN1, MEX3B, CCAR2, PPIL1, ZNF106, RBM3, SYNJ1, MEX3C, SRSF11, RBM34, PAN3, ELAVL4, CWC22, DDX53, DDX20, NKRF, DDX17, RBMS2, NUP42, ADARB1, RBM28, RC3H2, RNPS1, RBM46, CELF4, ALYREF, RRP7A, CASC3, DHX38, PCBP3, DICER1, TTF2, DHX15, CPSF3, SFPQ, DHX29, CDC5L, HNRNPM, CSTF2T, DDX1, LSM5, RBM23, TTC14, PTBP3, SRSF2, TARDBP, RBM45, ZMAT2, HNRNPA2B1, POLR2H, POLR2E, CELF6, DNAJC21, EIF1AD, WBP4, SNRPD3, RALYL, LIN28A, PABPC5, GPKOW, SETD1A, NUP153, MTREX, ADAD2, IGF2BP1, TRMT13, WBP11, CHERP, YBX2, REPIN1, SF3B3, PPIL6, RBM10, HNRNPAB, CD2BP2, WDR33, RBM15B, UNK, HNRNPH3, CWC15, MEX3D, DDX19B, RIGI, RBFOX1, RBM27, YTHDC2, KHDRBS1, CIRBP, AKAP17A, DUS2, SF3B1, SRSF1, KHDRBS2, ZCCHC9, PPARGC1A, TARBP2, PPARGC1B, ZFR2, RBM48, DHX37, EIF5A2, CRNKL1, RBM47, BUD31, DDX6, UPF3B, HNRNPD, FUBP3, DKC1, DHX36, RBM18, ASCC1, TXNL4A, SYF2, SCAF11, SKIC2, RBM42, HNRNPA0, RBM6, TRA2B, PRPF31, PCBP4, TRIM56, ZMAT3, ESRP2, PDCD11, LSM7, EIF2D, PUM1, EIF2S1, LEMD3, DPPA5, NELFE, MBNL2, ZGPAT, PCF11, DDX10, DHX57, PABPC4L, SREK1, SNRPB2, DNAJC8, EIF4H, DDX54, IFIH1, SCAF4, ADAD1, YBX1, MAGOH, SUGP1, NUCLEOLIN, MTHFSD, PABPN1L, HNRNPDL, NUDT21, HNRNPK, SNRPB, ZNHIT1, ZC3H3, PCBP1, ZCCHC2, RBM4, PABPC1L, ADARB2, ZCCHC8, SRBD1, RBMXL2, CSTF1, LSM8, GAR1, TRA2A, PIWIL4, AQR, U2SURP, ZCCHC17, PRCC
Column: mmc9.xlsx-Sheet1-Supplementary_Table_5_Differential_expression_analysis_of_AML_patients_N_477_versus_healthy_control_subjects_N_33
Caption: Supplementary data 9

Genes (584): EFTUD2, DDX39B, ELAVL4, PUM1, RBM26, DDX24, LARP4B, NUP153, RBM14, RBM33, WBP4, SLIRP, NUP42, AGO4, QKI, RALY, ZFP36L1, PABPC4L, RNF113A, RIGI, SMNDC1, CPSF7, SF3A1, PRR3, SF3B5, SNRPB2, PPP1R10, ZNF346, EIF1AY, TNRC6C, AGO1, STAU1, PRPF6, RPS28, EIF2S1, ZNFX1, SON, RBM7, PPRC1, IGF2BP1, EIF2AK2, HNRNPD, ALYREF, CELF6, PABPC5, DHX32, UNKL, ZC3H13, CD2BP2, PDCD7, SFPQ, ELAVL1, ANKRD17, TXNL4A, PHF5A, SNRPG, ERI2, U2AF2, PPIL6, SNRPA1, PPIH, PPIL1, ZC3H15, DDX27, DROSHA, MEX3B, ZC3H4, TRA2B, LIN28B, PRPF31, HNRNPDL, ZMAT2, CARHSP1, PRPF4, NIP7, TFIP11, U2AF1, DUS2, DDX47, ZCCHC13, SCAF8, CELF3, RBM11, ANKHD1, POLDIP3, HNRNPLL, CLP1, PIWIL1, ZMAT3, LEMD3, SETD1A, RBMXL1, PAPOLA, CWC25, CPEB4, NOL8, DDX50, RBM23, DHX9, RRP7A, SYNJ1, RBFOX2, SREK1, HNRNPK, FXR2, GTF2F1, GTF3A, SF3A2, DDX31, RBMX2, SCAF4, PNO1, USP39, RBM4B, DHX33, PRPF38A, SLTM, SYMPK, ZC3H6, RBM6, NANOS1, SNRPF, POLR2G, NSUN6, PARP10, NANOS2, DDX49, POLR2J, ABT1, MCTS1, RALYL, YBX1, DDX55, CSTF2T, ZFP36L2, MKRN2, ISY1, LSM6, POLR2L, HNRNPUL1, TIA1, SETD1B, CPSF6, BUD31, STAU2, HNRNPM, DAZAP1, SRRT, EWSR1, HELZ, DHX38, BOLL, ZCRB1, PPWD1, LARP7, RNPC3, TRMT2A, CWC15, ACIN1, PPARGC1B, SAFB, ZFR, ZCCHC17, SRRM4, L3MBTL3, TDRD1, HNRNPH3, GCFC2, SRSF3, IGF2BP2, HNRNPA1L2, RBM22, POLR2C, DDX17, CRNKL1, PRPF19, RBMX, DDX60L, RAVER1, PTBP1, ELAVL2, POLR2A, SLU7, G3BP2, HNRNPA3, PCBP4, POLR2I, TUT7, PABPC1L2B, R3HCC1L, STRBP, MAGOHB, DICER1, U2AF1L4, RBM15B, EIF4A1, CSTF2, PRKRA, EIF1AD, DDX23, DNAJC21, RANBP2, NUDT21, RBM12, SART3, PDCD11, MCM3AP, ZC3H14, ZNF473, ZCCHC24, CPSF4, SRSF8, TUT1, PAN3, TDRKH, ZNHIT6, CELF4, ZC3H18, DHX37, SF3B2, RAVER2, DKC1, LARP4, EIF2D, RC3H1, KHDRBS2, SNRPD2, ASCC1, ALKBH8, DDX42, ZC3H3, PABPC1L2A, TIAL1, CPEB1, TDRD10, RBM44, SRSF9, PRPF3, MEX3A, RBM24, DAZL, CNBP, SRSF7, ZCCHC8, ZFR2, MAGOH, RBM42, HSPA8, DHX8, TAF15, CHERP, PTBP3, CIRBP, PABPN1, MBNL2, PABPC1, AKAP1, ZNF106, CTNNBL1, NIFK, TOE1, RBM17, DPPA5, SSB, SF3B4, RNF113B, NONO, DHX30, RBM3, POLR2E, DDX46, CSDC2, ADAR, KHSRP, POLR2K, BICC1, PSPC1, HNRNPL, PQBP1, ZNF768, RBM20, MRPL44, IGF2BP3, ADAD2, KRR1, ZC3H7A, PPIL3, CWC22, CELF2, POLR2B, GTF2F2, RBMXL3, FUBP3, CCAR1, RCAN2, AGO3, DDX43, ZNF385A, IGHMBP2, CNOT4, SART1, DDX3X, CPSF2, DDX21, RBM15, DHX57, PCBP2, ESRP2, PTBP2, AKAP17A, PUM2, RC3H2, ZC3H10, SRRM1, PABPC1L, DHX35, RBMS2, FIP1L1, R3HCC1, SNRNP200, MKRN3, LARP1, NANOS3, RBM46, RBM34, PABPC3, PCBP1, DDX54, NCBP2, MTHFSD, LSM5, TRMT13, PABPN1L, SRSF2, LIN28A, NOVA1, RBPMS2, POLR2F, DDX56, FUBP1, EIF4A2, IFIH1, DHX15, SF3B3, RNPS1, ZFP36, DHX58, TRMT1, ZC3HC1, HNRNPH1, SRSF11, DDX25, PRCC, RBM8A, SNRNP70, PIWIL3, MTREX, MEX3C, AQR, TRA2A, PCF11, ESRP1, SRBD1, ZC3H11A, PIWIL2, CSTF1, TRIT1, HNRNPC, RBM45, CDC5L, RNF17, DDX51, EIF4A3, NOVA2, TARBP2, ENOX2, PCBP3, ZNF638, SNRPC, SAFB2, HDLBP, SNRNP25, PRPF8, RBM43, EIF3G, PHRF1, SKIC2, SNRPA, RBM39, CASC3, CELF1, HNRNPAB, SNRNP35, DDX20, PLRG1, ZC3H8, DZIP3, ZCCHC14, DDX60, RBM10, ADARB2, SF1, MYEF2, SNW1, NUCLEOLIN, SLC4A1AP, SUGP1, SRSF5, ZMAT5, DDX28, A1CF, DHX16, ZNF239, PPIL4, NCBP1, DNAJC8, TNRC6B, ENOX1, HNRNPR, HNRNPF, RBM18, KHDRBS3, RBM41, LSM4, CPSF3, TUT4, RBM27, CELF5, DDX41, TRNAU1AP, NUFIP1, PPIE, TNRC6A, DHX34, ADARB1, DDX10, ILF3, SNRNP40, KHDRBS1, DDX6, TTC14, U2SURP, RBMS1, HTATSF1, SNRNP27, LSM2, SYF2, RBM12B, DDX18, UNK, SF3A3, RBMS3, TARDBP, SYNCRIP, ADAD1, PNPT1, CPSF4L, PPARGC1A, PABPC4, SUPT6H, BCAS2, EIF4H, ZNHIT1, GRSF1, SRSF12, NKRF, LARP6, G3BP1, PARP12, GAR1, YBX3, MOV10L1, RBM25, SRRM3, DDX39A, LSM7, DGCR8, RBFOX3, TDRD9, POLR2D, CPEB3, DDX59, HNRNPCL1, RBMXL2, HNRNPA2B1, ZNF579, MSI2, CWC27, SF3B6, ZCCHC9, DDX4, MAZ, UPF3B, SF3B1, LSM3, RBM48, MKRN1, SNRPE, TRIM56, RBM4, WDR33, RBM5, SNRPD3, MEX3D, RPS3, ZNF622, WBP11, ZCCHC7, RBM19, YBX2, SYNJ2, PARN, FUS, CSDE1, SNRPD1, SRSF10, ZFC3H1, RBFOX1, SRSF4, ZRSR2, CSTF3, ZGPAT, PIWIL4, GPKOW, SNRPB, XAB2, REPIN1, DNAJC17, ELAVL3, DHX40, PRPF40A, CDC40, SUPV3L1, MSI1, SRSF6, DDX3Y, DDX53, DDX5, NELFE, ERAL1, TEX13A, RBM28, POLR2H, UHMK1, DHX29, DDX19A, FMR1, DHX36, MBNL3, SNRPN, RBM38, FXR1, CPEB2, DDX19B, HNRNPA0, RBPMS, CPSF1, AGO2, SCAF11, YTHDC2, EIF1AX, MBNL1, SRRM2, ZCCHC2, PUF60, RBM47, TTF2, ZNHIT2, SNRNP48, DQX1, CCAR2, EIF3B, LSM8, HNRNPH2, HNRNPA1, HNRNPU, EIF4B, ZC3H7B, SPEN, DDX1, SNU13, LARP1B, SRSF1, EIF5A2
Column: mmc9.xlsx-Sheet1-Unnamed_1
Caption: Supplementary data 9

Paper: PMC7356271
